Source: Rummagene, which extracts columns of genes from supplementary tables. Genes are given as human symbols even where the study used another organism, and not in the table's order.

Genes (8): TLR2, TLR4, TLR10, TLR3, TLR9, TLR5, TLR6, TLR7
Column: WJG-29-2222.nxml--Unnamed_0
Caption: PRRs have shown a wide range of expression in normal and pathological tissue (Table **1**)  Expression of Toll-like receptors in esophageal and gastric epitheliumsTLR1/2TLR2TLR3TLR4TLR5TLR6TLR7TLR9TLR10

Paper: PMC10134417
